Paper: PMC12542284
Gene lists read by software from the paper's tables and supplementary files (Rummagene). Names were converted to human gene symbols, whatever the organism studied; row order is not kept.

Column: 12943_2025_2430_MOESM1_ESM.pdf-1-names
Genes (40): HLA-DRA, RPS3A, RPL39, CD37, MT-ND4, RPS23, RPL32, MT-CYB, MT-ND3, RPL9, RPL21, BIRC3, MT-CO2, SWAP70, HLA-DQB1, MEF2C, MS4A1, RPL34, BANK1, RPS8, TNFRSF13C, HLA-DPB1, RPS27, RPS6, RPS5, RPL13A, PAX5, HLA-DRB1, NIBAN3, FCMR, RPL11, CD74, RALGPS2, CD52, CD22, HVCN1, HLA-DQA1, RPS13, CD79A, HLA-DPA1

Column: 12943_2025_2430_MOESM1_ESM.pdf-2-RPS12
Genes (41): RPS29, RPL12, POU2AF1, IRF8, RPS27A, AFF3, RPL37A, RPL35A, RPL27, RPL30, MT-CO1, RPS25, MT-ATP6, BCL11A, HLA-DMB, CD83, RPL38, RPL13, POU2F2, RPS21, RPL27A, RPL37, EEF1A1, RPL10A, RPL23A, RPL3, TCF4, MARCHF1, RPS4X, MT-ND4L, ST6GAL1, RPS20, MT-CO3, RPL23, RPL31, RPS11, SMIM14, FCRL1, NAP1L1, RPL5, FCRLA

Column: 12943_2025_2430_MOESM1_ESM.pdf-3-RPLP2
Genes (41): FGD2, HLA-DMA, CPVL, IL13RA1, CIITA, HLA-DRB1, FGL2, KCTD12, DPYSL2, HLA-DRB5, RPL4, HLA-DOA, CCDC88A, HLA-DQA1, CST3, HLA-DPA1, RNASE6, EEF1B2, CD74, HLA-DQB1, MARCHF1, EZR, CD19, MT-ND1, RCSD1, HLA-DQA2, RPS2, CTSH, RPSA, CD4, TMSB10, SAMHD1, RPS16, CXCR4, HLA-DPB1, CD86, PARP15, RGS10, HLA-DMB, RPL19, HLA-DRA

Column: 12943_2025_2430_MOESM1_ESM.pdf-4-CLIC2
Genes (43): ZNF385A, GRK3, NAP1L1, MS4A6A, HERPUD1, AHR, TUBA1B, COTL1, MEF2C, AP1S2, GRN, NDRG2, CD83, C1orf162, NPC2, GDI2, LGALS9, CDK2AP1, SLAMF8, FILIP1L, VIM, PABPC4, SPINT2, LYZ, SHTN1, AIF1, PEA15, PPT1, PAK1, CSF2RA, MACROH2A1, CD1C, RPS24, PPA1, MFSD1, ALCAM, RAB31, ALDH2, CTSZ, PLXDC2, GPR183, FLT3, GSN

Column: 12943_2025_2430_MOESM1_ESM.pdf-5-IL18
Genes (42): DSG2, YBX1, LGALS4, CTSB, ELF3, OGFRL1, ADA2, RGS1, CSF1R, VAMP8, CLDN4, KLF5, ANXA5, RPL23, EPCAM, CLDN7, MAP7, MAL2, CAMK2N1, KRT8, FCGR2B, DSE, LGALS1, TMT1A, JUP, DSP, CDH17, ESRP1, GNB4, DSTN, PERP, CNDP2, RAC1, CXCL16, RPS8, CD302, MRC1, SPINT2, GSTP1, SLC25A6, LAP3, TSPAN33

Column: 12943_2025_2430_MOESM1_ESM.pdf-6-H1-0
Genes (43): AGR2, ICA1, KRT19, CD9, FNBP1L, TPD52, PAWR, LMO7, NET1, PDLIM1, MARCKSL1, ARHGAP5, PLCB4, APP, COX6C, DDR1, TSC22D1, ATP9A, DDAH1, CDH1, MUC13, NDFIP2, PLS1, HSP90AB1, CD24, HSPB1, PRXL2A, PTPRF, MYO6, CHMP4C, EMP2, ATP1B1, ERBB3, GNG12, MDK, KRT18, PTK2, RPL7, GFPT1, TPM1, VIL1, PLOD2, CXADR

Column: 12943_2025_2430_MOESM1_ESM.pdf-7-PRAC1
Genes (41): GDF15, CTTN, PHGR1, MYH14, NCKAP1, HDAC2, IGFBP7, HSPA1B, TSPAN13, SPTBN1, PCBD1, WEE1, YWHAE, PPA1, ANXA4, CNN3, HSP90AA1, SPARC, OCLN, GGH, TMEM176A, AFDN, RPL37, LAPTM4B, SLC12A2, PDLIM1, ODC1, FARP1, NPM1, ZFAND1, MEST, CKB, APP, EIF3E, IGFBP4, VEGFA, TMEM45B, ENAH, PPP1R1B, GOLM1, SOX9

Column: 12943_2025_2430_MOESM1_ESM.pdf-8-PTPRB
Genes (43): CDH5, ITGB1, ESAM, EPAS1, TIE1, PDE2A, TFPI, COL4A2, ADGRL4, CAVIN2, CD59, TINAGL1, PRSS23, TM4SF1, FLT1, GNG11, AKAP12, SELENOP, NID1, NR2F2, CAV1, SHANK3, DNASE1L3, TCF4, PEA15, PRCP, IL33, PLPP3, HSPG2, CAVIN1, FKBP1A, S100A16, A2M, TGM2, ADGRF5, IFITM3, TIMP3, MARCKSL1, MCAM, WWTR1, LDB2, COL4A1, IL6ST

Column: 12943_2025_2430_MOESM1_ESM.pdf-9-PECAM1
Genes (42): TACC1, ARHGAP29, FZD4, RAMP2, PALM2AKAP2, RNASE1, CCDC50, TSPAN7, F8, NRP1, MMRN2, KDR, EMCN, HYAL2, CD93, TPM4, YWHAE, IFI27, ROBO4, PPFIBP1, SH3BP5, INSR, YES1, ENG, RDX, TIMP2, NFIB, PLS3, CLIC4, SASH1, TUBB6, CTSL, RHOJ, MYCT1, CALCRL, DLC1, GNG12, TEK, STOM, S1PR1, ANXA2, NRP2

Column: 12943_2025_2430_MOESM1_ESM.pdf-10-ST6GAL1
Genes (43): CALU, COL1A1, PXDN, BMPR2, PARVA, PLS3, TPM1, STAB1, FSTL1, SERPING1, FCN3, IGFBP7, COL6A1, FN1, TIMP1, LAMC1, CYYR1, COL3A1, C1R, CNN3, COL1A2, COL5A2, C1S, DCN, COL6A2, CLIC4, ANTXR1, CAVIN1, IGFBP4, CAV1, MT2A, CALD1, DSTN, APP, SPARC, CD59, BGN, MGP, NR2F2, RBPMS, THBS2, C1QTNF1, ITGB1

Column: 12943_2025_2430_MOESM1_ESM.pdf-11-TAGLN
Genes (43): CRTAP, FERMT2, NDN, PLOD2, TIMP2, COL5A1, SERPINH1, COL4A2, TPM4, CYBRD1, SLC39A14, KIRREL1, YAP1, GNG12, MAP1B, TNS1, BEX3, DDR2, CCDC80, TCEAL9, IL6ST, OSMR, LAMB1, YBX3, ITGAV, KANK2, EPAS1, COL4A1, PALM2AKAP2, LGALS1, ACTA2, MYLK, NFIX, VIM, VCL, LGALS3BP, RTL8C, NCKAP1, PXDN, MSRB3, IFITM3, TPM2, TIMP3

Column: 12943_2025_2430_MOESM1_ESM.pdf-13-SLC45A3
Genes (42): LEO1, RGS13, CD63, EPB41L1, GRAP2, BHLHE40, SLC24A3, SMYD3, TIMP3, ARHGAP18, FER, SAMSN1, ARHGEF6, SIGLEC8, PBX1, SEPTIN2, CAVIN2, IL18R1, CAPG, AHNAK, RGS1, CD9, ALS2, PTMA, TESPA1, TMEM176A, RGS2, ANXA1, LIF, CD84, RAB27B, RHOBTB3, BTK, GALC, MT-ND5, ATP6V0A2, ITM2C, CALB2, SWAP70, RAPGEF2, SLC44A1, LPCAT2

Column: 12943_2025_2430_MOESM1_ESM.pdf-14-ALDH1A1
Genes (43): EEF1A1, MPEG1, KREMEN1, FTL, VCAN, ANXA5, SOX13, MAFB, MLPH, CD74, MT-ND4, ALAS1, FOSB, RPL37A, PSAP, AHR, DLC1, FOXP1, MT-ND4L, PRNP, CD163, TMEM176B, LYZ, NPC2, ABCC4, ACER3, CD22, GPR65, SMIM3, CSF1, ADRB2, TNS1, PEBP1, TNIK, HS6ST1, HLA-DRA, ALOX5, CYBB, CDK15, UBB, HLA-DRB1, CTSB, CTSG

Column: 12943_2025_2430_MOESM1_ESM.pdf-15-TGFBI
Genes (43): CD14, TIMP2, CPVL, KYNU, AP1S2, FTH1, LILRB1, APLP2, CTSH, SAMHD1, CREG1, MS4A6A, TPP1, CTSZ, PLIN2, CST3, CSF1R, VIM, SLC7A7, CCDC88A, CSTB, PKM, HMOX1, CD300E, LILRB2, CD86, LIPA, ANXA2, HLA-DPA1, MFSD1, AIF1, CTSL, ZEB2, GSTO1, CTSS, MS4A7, CCR1, FCER1G, CD63, C1orf162, GRN, MARCHF1, KCTD12

Column: 12943_2025_2430_MOESM1_ESM.pdf-16-RAB31
Genes (43): C5AR1, PNKD, MS4A4A, PGD, HLA-DPB1, MSR1, ATP6V1F, CPM, EPB41L3, DAB2, NAMPT, RNF130, CD4, PLA2G7, IFNGR2, MACROH2A1, UCP2, YBX1, CXCL16, ADAP2, EMILIN2, LGALS3, CORO1C, LILRB4, GNS, C3AR1, CLEC7A, TTYH3, LTA4H, GLUL, IGSF6, LGALS1, ASAH1, CSF3R, TFEC, ATP6V1B2, PLXDC2, DMXL2, HEXB, SCARB2, CYFIP1, SIRPA, TIMP1

Column: 12943_2025_2430_MOESM1_ESM.pdf-17-SRGN
Genes (40): IL1R2, H3-3B, BASP1, AQP9, ITM2B, IFITM2, GCA, S100A9, FCGR3B, TREM1, RGS2, SOD2, G0S2, FTH1, MCL1, SERPINA1, C5AR1, RNF149, CXCR2, S100A8, FOS, MXD1, SAT1, RIPOR2, BCL2A1, CEBPB, LITAF, H3-3A, NCF2, ALOX5AP, MNDA, S100A11, DUSP1, CLEC4E, SELL, SLC25A37, SDCBP, FPR1, ACSL1, CD55

Column: 12943_2025_2430_MOESM1_ESM.pdf-18-SPI1
Genes (39): DOK3, RTN3, CXCR1, JUNB, BCL6, PLAUR, GLUL, APOBEC3A, NIBAN1, CR1, ARRB2, SAMSN1, IGSF6, SLA, LYN, PELI1, FPR2, SLC2A3, CXCL8, TLR2, EVI2B, VASP, LILRB3, MYO1F, SIRPB1, SLC11A1, PTGS2, SORL1, CMTM2, FGR, TYROBP, HLA-C, HCLS1, USP10, ACTB, KCNJ15, CSF2RB, SMAP2, IRS2

Column: 12943_2025_2430_MOESM1_ESM.pdf-19-SEC14L1
Genes (42): CD96, LRRK2, MT-CO1, IRAK3, AOAH, ETS1, KLRF1, IKZF3, PIP4K2A, CD160, CD247, MME, MYBL1, MT-ND4L, CMC1, PYHIN1, KLRB1, RUNX3, KLRD1, SLFN5, SLFN12L, EOMES, IL2RB, CTSS, CTSW, ID2, EGR1, NCR1, FYN, BTG2, PRF1, CCL3, PRKCH, MEGF9, TXK, GZMA, PHC2, CCL5, SH2D1B, TMEM154, NKG7, CCL4

Column: 12943_2025_2430_MOESM1_ESM.pdf-21-SEPTIN7
Genes (41): MT-ND3, PITPNC1, IPCEF1, HEG1, SAMD3, XBP1, AKNA, SSR3, HSP90B1, HERPUD1, ABCB1, ST6GAL1, SLA2, TENT5C, DENND2D, JCHAIN, STAT4, GNLY, PDCD4, MZB1, SACM1L, ATM, CD79A, POU2AF1, GNPTAB, SPCS2, PLAC8, CELF2, SEL1L, PRDX4, FCRL5, DNAJB9, SEC11C, FKBP11, TOX2, SEL1L3, PIM2, SKAP1, SSR4, TIGIT, ARPC5L

Column: 12943_2025_2430_MOESM1_ESM.pdf-24-RPS12
Genes (42): RPL31, RPS4X, RPL35A, RPL37, RPL27A, RPLP2, RPS13, RPL13A, CXCR4, RPL41, CD3E, RPL38, RPS3A, RPL21, RPS3, RPLP1, RPS27A, RPL14, RPL5, RPL30, RPL4, RPL37A, RPL11, RPL3, ZFP36L2, CD69, RPS23, NAP1L1, RPS16, RPL23, RPL39, RPS26, RPL12, RPS8, RPL10A, RPS21, RPS20, RPL23A, SPOCK2, RPL9, RPS25, RPL13

Column: 12943_2025_2430_MOESM1_ESM.pdf-25-CD52
Genes (43): SYNE2, RPL27, RPS24, GPR183, ETS1, RPS11, RCAN3, CD3G, TCF7, MAF, CD96, CD3D, BCL2, GPR171, RPS15A, RPL19, LTB, RPS2, ITK, CD40LG, RPSA, TNFAIP3, JUN, RPL24, RPL10, MT-ND2, RPS19, EEF1B2, RPS7, DGKA, NPM1, AHNAK, TOMM7, RPL26, RPL36, BCL11B, RPS5, PABPC1, IL32, CD4, RPL6, LEPROTL1, SARAF

Column: 12943_2025_2430_MOESM1_ESM.pdf-26-RACK1
Genes (41): GZMK, RPL31, HLA-A, GIMAP7, EEF1A1, RPL23A, RPL34, MT-ND5, PRF1, CD3E, CD69, NCOR2, RPS12, RPL29, CD2, RPS3, RPL13A, SPOCK2, CD3D, ETS1, RPS29, CD3G, RPS6, KCNA3, RPS27, IL32, FYN, RPS20, RPL39, RUNX3, RPL21, GZMA, ARL4C, SLFN12L, CD96, GPR171, RPL27A, IKZF3, CCL5, RPS27A, CD8A

Column: 12943_2025_2430_MOESM1_ESM.pdf-27-SLC38A1
Genes (42): RPS21, RPS16, PDCD4, KLRG1, BCL11B, CCR5, RPS26, GBP5, MT-ND2, RPL3, RPS4X, CDC42SE2, HLA-B, NAP1L1, RPS13, CXCR6, RPS15A, PPP2R5C, MT-ND4L, LBH, RPL9, SLAMF7, RPL35A, RPS25, CCL4, RPL30, CD52, RPS23, RPL37A, RPL23, LCK, AHNAK, GPRIN3, TMSB4X, PTPRC, RPL13, IL7R, RPL6, RPL41, RPL11, RBL2, RPL32

Column: 12943_2025_2430_MOESM1_ESM.pdf-28-RASGRP1
Genes (13): PTMA, ZFP36L2, RPL14, CLEC2D, CD48, RPLP2, PTP4A2, RPS3A, B2M, IL2RG, RPL38, MBNL1, TC2N
